Paper: PMC2823974
Source: Rummagene, which extracts columns of genes from supplementary tables. Genes are given as human symbols even where the study used another organism, and not in the table's order.

Column: v1.xml-Table_II-Gene
Genes (18): AOAH, CD86, CYFIP2, DCANP1, DPP10, EPHX1, ESR1, IL18R1, IL33R, IL5RA, KMO, MMP9, NOS2, SMAD3, TACR1, TGFB1, TNFSF4, TRB

Column: v1.xml-Table_III-Gene
Genes (13): CYFIP2, EPHX1, IL18R1, IL1R1, IL33R, IL5RA, MMP9, NOS2, PTGER4, TGFB1, TLR6, TNFSF4, ZPBP2
